Paper: PMC9017186
Gene lists read by software from the paper's tables and supplementary files (Rummagene). Names were converted to human gene symbols, whatever the organism studied; row order is not kept.

Column: mmc2.xlsx-single_target_drugs-Unnamed_1
Caption: the edge probabilities, or methods that learn vertex representations from the input graph (see **Table S7**)  Table S7. Description of LP methods used, GSEA analysis results, and lists of single-target drugs, related to STAR Methods
Genes (525): AADACL2 ABCB1 ABCC1 ABCG2 ACAA2 ACE ACE2 ACHE ACLY ACVR1 ADA ADCY1 ADH5 ADIPOR2 ADK ADORA1 ADORA2A ADORA3 ADRA1A ADRA1B ADRA2A ADRB1 ADRB2 ADRB3 AGER AGTR1 AGTR2 AHCY AHR AKR1B1 AKR1C3 AKT1 ALAD ALB ALK ALOX12 ALOX5 ALOX5AP ALPL ANG APEX1 APP AR ATM ATP1A1 ATP2A1 ATP2A2 ATP4A ATR AURKA AURKB AVPR1A AVPR2 AXL BACE1 BAX BCHE BCL2 BCL2L1 BDKRB2 BIRC5 BMP1 BRAF BRD3 BRD4 BTK CA1 CA14 CA2 CACNA1B CACNA1C CACNA1G CACNA2D1 CALCA CALM1 CASP3 CASP8 CASR CBR1 CCKAR CCKBR CCNA2 CCR1 CCR2 CCR5 CCR9 CD55 CDA CDC42 CDH2 CDH5 CDIPT CDK7 CDKN1A CENPE CES1 CETP CFTR CHEK1 CHRM1 CHRM2 CHRM3 CHRM4 CHRM5 CHRNA1 CHRNA2 CHRNA4 CHRNA7 CLCA1 CLCN2 CNR1 CNR2 COMT CPS1 CPT1A CRHR1 CSF1R CSNK1A1 CSNK2A1 CTPS1 CTSB CTSC CTSG CTSK CTSL CXCL2 CXCL8 CXCR2 CXCR4 CYP11B1 CYP17A1 CYP19A1 CYP1A2 CYP1B1 CYP26A1 CYP2B6 CYP3A4 CYP51A1 CYSLTR1 DAO DBH DDC DGAT1 DGKA DHFR DHODH DHPS DKK1 DMD DNM1 DNMT1 DOT1L DPP4 DPYD DRD1 DRD2 DRD3 DRD4 DYRK1B EDNRA EDNRB EGFR EGLN1 EGLN2 EHMT2 EIF2S1 ELANE ENTPD3 EP300 EPHB4 ERBB2 ERN1 ESR1 ESR2 EZH2 F10 F2 F2R F2RL1 FAAH FAH FASN FBP1 FDFT1 FDPS FFAR1 FKBP1A FLT3 FLT4 FNTA FOLH1 FOXM1 FPR1 GABBR1 GABRA1 GABRB3 GAST GBF1 GCGR GCK GCLM GHSR GLB1 GLP1R GNRH1 GNRHR GPBAR1 GPER1 GPR119 GRIA1 GRIA2 GRIK1 GRIN1 GRIN2B GRM1 GRM2 GRM3 GRM4 GRM5 GRM7 GRPR GSK3B GSR GSTP1 GUCY1A1 HCAR1 HCAR2 HCAR3 HCRTR2 HDAC1 HDAC3 HDAC4 HDAC6 HDAC8 HIF1A HK2 HMGCR HNMT HPGD HPGDS HPN HRH1 HRH2 HRH3 HRH4 HSD11B1 HSD17B1 HSP90AA1 HSPA1A HTR1A HTR1B HTR1D HTR2A HTR2B HTR2C HTR3A HTR4 HTR6 HTR7 ICAM1 IDH1 IDH2 IDO1 IFNG IGF1R IKBKB IL12A IL17A IL1B IMPDH1 INPP5D INS ITGA4 JAK1 JAK2 JUN KCNA5 KCNH2 KCNJ11 KCNJ8 KCNK18 KCNK2 KCNMA1 KCNN4 KCNQ1 KCNQ4 KDM1A KDM4E KDR KEAP1 KIF11 KRT12 L3MBTL1 L3MBTL3 LCT LDLR LIPE LPA LPL LTB4R LTB4R2 LTF LYZ MAN2A1 MAOA MAOB MAP2K1 MAP2K2 MAP2K5 MAP3K1 MAPK14 MAPK3 MAPK8 MDM2 MELK MERTK MET METAP2 MGAM MGLL MGMT MIF MLNR MME MMP1 MMP12 MMP13 MMP9 MMUT MPL MPO MRGPRX1 MTOR MTTP MYBPC3 NAMPT NDC80 NEU2 NFE2L2 NFKBIA NISCH NOS1 NOS2 NOS3 NOX4 NOXO1 NPY1R NPY5R NR1H4 NR1I3 NR3C1 NR3C2 NR5A1 NTRK1 NUDT1 OGA OPRD1 OPRK1 OPRL1 OPRM1 OXCT1 OXGR1 OXTR P2RX4 P2RX7 P2RY12 PAK4 PARP1 PARP2 PARP3 PDE10A PDE1A PDE3A PDE4A PDE4D PDE5A PDE9A PDGFRA PDHA1 PDPK1 PDXK PFKFB3 PGR PI3 PIK3CA PIK3CB PIK3CD PIK3CG PIM1 PKD2L1 PLA2G1B PLA2G2A PLA2G4A PLA2G7 PLAUR PLD1 PLG PLK1 PNP POLA1 PORCN PPARA PPARD PPARG PREP PRKACA PRKCA PRKDC PRKG1 PROC PRSS1 PSEN1 PSMB1 PTAFR PTGDR2 PTGER1 PTGER2 PTGER3 PTGER4 PTGES PTGFR PTGIR PTGS1 PTGS2 PTK2 PTPN1 PYGL PYGM RAD51 RARA RARB RARG RELA REN ROCK1 ROCK2 RPL3 RPS6KB1 RRM1 RXRA S1PR1 SAA1 SCD SCN10A SCN1A SCN5A SELP SIGMAR1 SIRT1 SLC10A2 SLC12A1 SLC12A3 SLC18A3 SLC1A2 SLC22A12 SLC22A6 SLC29A1 SLC37A4 SLC5A1 SLC5A2 SLC6A1 SLC6A12 SLC6A2 SLC6A3 SLC6A4 SLC6A9 SLC8A1 SLC9A1 SLCO1A2 SLCO1B1 SMO SPHK1 SQLE SRC STAT3 SULT2B1 SYK TAAR1 TACR1 TACR3 TBXA2R TBXAS1 TERT TGFB1 TGFBR1 TH TLR4 TLR7 TNF TNFSF10 TNNC1 TOP1 TOP2A TPH1 TPO TRDMT1 TRHR TRPA1 TRPC6 TRPM3 TRPV1 TRPV4 TSPO TTK TTR TUBB TYMS TYR UBE2N UGCG UGT1A6 UGT1A9 USP14 USP7 UTRN UTS2R VCP VDAC2 VDR VKORC1 VWF WEE1 XDH XIAP XPO1
